Source: Rummagene, which extracts columns of genes from supplementary tables. Genes are given as human symbols even where the study used another organism, and not in the table's order.

Genes (528): AASDH, AASDHPPT, ABCA8, ABCB5, ABCC2, ABCG1, ACAA2, ACADM, ACAT1, ACER2, ACO1, ACOT13, ACOX1, ACSL1, ACYP1, ADAM28, ADAMTSL4, ADCY2, ADCY3, ADK, AGPAT4, AGTRAP, AGXT, AK1, AKAP12, ALAS1, ALDH7A1, ALYREF, AMACR, ANXA13, AOX1, APOD, AQP6, ARG2, ARHGAP19, ARHGAP21, ARID4A, ARL3, ARRB1, ARRDC1, ASAH2B, ASCC3, ATG13, ATG7, ATOSB, ATP11B, ATP13A4, ATP1A2, ATP1B3, ATP7B, AURKA, B3GAT1, BAG3, BBOX1, BCAT1, BCORL1, BCR, BDP1, BORA, BPGM, BZW1, C3orf38, C5, CASP10, CBFA2T2, CCDC85A, CCNE1, CCNT2, CDA, CDC6, CDK2, CDT1, CEBPE, CEL, CFAP410, CFTR, CHAC1, CHAF1A, CHCHD1, CHMP7, CHST3, CHSY1, CIAPIN1, CISH, CLSTN3, COPZ2, COX18, COX7C, CPA1, CRAMP1, CREB3L1, CREG1, CRYM, CSNK2B, CTH, CTNS, CTRL, CTU2, CUX2, CYBRD1, CYP3A43, CYP46A1, DAAM1, DAGLA, DCAF11, DCXR, DDX25, DDX6, DGAT1, DGAT2, DGCR2, DHRS11, DHX38, DHX9, DIAPH1, DLGAP5, DNA2, DNAAF11, DNAI2, DNAJC12, DOCK2, DOCK8, DOCK9, DPYD, DRC11, DRP2, DTL, DUOX1, DUOXA1, DYNLL1, DYNLT5, DYRK1B, DYRK2, DYRK4, ECT2, EDC3, EED, EEF1AKMT1, EFHD1, EGLN3, EIF2D, EIF4B, EIF4E, ELAC2, ELAVL1, ELF4, ELP2, ENDOU, ENOX1, EPB41L2, EPHX1, EPS8L1, ERCC1, ETHE1, EXO1, EXTL1, FA2H, FAM13B, FAM20A, FAM20B, FARP2, FBXL14, FBXO9, FCN1, FECH, FER, FGFRL1, FLOT2, FNIP2, FOXN1, FRY, FSTL3, GADD45B, GART, GCH1, GCLC, GCLM, GDE1, GFPT2, GGCT, GGH, GGPS1, GK2, GK5, GLB1L2, GLCE, GLI2, GLIS2, GLUL, GNMT, GNPNAT1, GOLGA1, GPC3, GPCPD1, GPD1L, GPR180, GPR50, GRHPR, GRK3, GRXCR2, GSTO2, GSTT2, GTPBP1, GTPBP2, GUSB, HDDC2, HDHD2, HDHD3, HECA, HES2, HIP1, HNF4A, HNRNPD, HNRNPR, HPF1, HPGDS, HS6ST1, HSPB6, HYI, ICA1, IDS, IFRD1, IGF2R, IMPA1, INCENP, INPP5K, INSM2, INSRR, ISCA1, ISLR, ITGA4, JDP2, KATNAL1, KEAP1, KIAA0930, KIF11, KIF14, KIF18A, KIF21B, KIF23, KIF4A, KIF9, KIFC1, KIRREL2, KISS1R, KLF6, KLHL4, KNTC1, L3MBTL4, LIG3, LIPA, LMBR1, LONP1, LRIG3, LRPPRC, LRRC20, LRRC58, LTF, MACROD1, MAD2L2, MALSU1, MAN1A1, MAP3K13, MAPK14, MARCHF1, MARF1, MCM10, MCM2, MCM3, MCM4, MCM5, MCM6, MCM7, ME1, MEF2A, MEMO1, MEOX1, MEPCE, MFHAS1, MFSD1, MFSD8, MGMT, MLH1, MMS19, MOCOS, MOS, MOSPD2, MRPL39, MSRA, MTHFS, MUC5B, MYH9, MYO6, MYOT, NAGLU, NANS, NCAPD2, NCAPH, NEK8, NEO1, NF1, NFATC3, NFIL3, NGDN, NHERF2, NINJ1, NRF1, NSRP1, NT5C2, NT5E, NUP35, NUP98, OAZ1, OPA3, OPN3, ORC1, ORC2, OSBPL2, OSR1, P4HA2, PCK2, PCNA, PCOLCE, PCSK4, PCYT1B, PDE5A, PDGFRB, PDZD2, PEX11G, PGAP3, PGLYRP1, PGP, PHF7, PIK3R2, PIWIL1, PLA1A, PLA2G3, PLA2G6, PLBD1, PLXDC2, PLXNA2, PMVK, PNLIP, PNPLA5, POFUT1, POLA1, POLA2, POLD2, POLE, POLE2, PPCS, PPIP5K2, PPP1R10, PPP1R12A, PPP1R16B, PRIM1, PRKAR2B, PRPF31, PRSS22, PSAT1, PSMB7, PTEN, PTER, PTK7, PTPRS, PUM2, PWP2, PXN, QNG1, QPCTL, RAB13, RACGAP1, RBBP5, RBM48, RBX1, RCBTB1, RDH11, RFC5, RGN, RHBDF1, RIF1, RLBP1, RNASEH2A, RNF11, RPH3A, RPL12, RPS9, RPUSD2, RSPH1, RUNDC1, RYK, SCAPER, SCARB1, SCHIP1, SCPEP1, SDHAF2, SDHAF4, SDR39U1, SEC14L2, SECISBP2L, SELENBP1, SENP8, SEPHS1, SERAC1, SERHL2, SESN1, SH2D3C, SH3KBP1, SHANK1, SHCBP1L, SINHCAF, SIRT1, SKIL, SLC15A1, SLC16A10, SLC16A14, SLC16A6, SLC22A14, SLC22A2, SLC25A21, SLC25A35, SLC25A36, SLC25A44, SLC25A47, SLC26A11, SLC30A1, SLC36A1, SLC39A13, SLC39A5, SLC44A2, SLC45A3, SLC52A3, SLC5A5, SLC66A2, SLCO2B1, SMC4, SMG5, SMG6, SMPD1, SMUG1, SNAI2, SNRNP200, SORL1, SOX4, SPIRE1, SPOCK2, SPTBN5, SRL, SRM, STK32B, STRADB, SUPT16H, SV2C, SYNGR1, TAF3, TANC1, TARBP1, TBC1D1, TBCEL, TCP1, TDRD7, TDRD9, TEKT2, TENT5A, THSD7A, TIMELESS, TINAG, TIPIN, TMBIM6, TMCC3, TMEM205, TMEM256, TMEM35A, TMEM68, TMEM80, TNNI3, TP63, TRAF4, TRIB2, TRIM24, TRPT1, TRRAP, TSEN2, TSHZ3, TSLIG1, TTBK2, TTC8, TTPAL, TTR, TXNRD2, TYMS, UBASH3B, UBR4, UGT3A1, UNC13A, UNC93A, UNKL, UPB1, UPP2, URM1, USP31, USP6, VPS13B, VPS13C, VPS33A, VPS41, VWA8, VWDE, WDHD1, WDR47, WDR62, WIPI1, WRN, WSCD2, YPEL3, YWHAH, ZBTB48, ZC2HC1A, ZC3H4, ZDHHC14, ZFAT, ZFTRAF1, ZMIZ1, ZMPSTE24, ZMYND8, ZNF2, ZNF628, ZRSR2
Column: pone.0153970.s003.xlsx-DEG_and_fold_pvlaues-Unnamed_3
Caption: gene sets showing transient or prolonged mRNA altered expression (detailed in S1 Fig and **S1 Table**)  Differentially expressed genes in MMS-treated Kc167 cells.MMS-induced changes in gene expression of fly Kc167 cells (8, 24 and 72 h) as determined by microarray. Essentiality of each gene for MMS survival is also annotated as previously determined by Ravi et al. 2009 [1].(XLSX)  Click here for additional data file

Paper: PMC4839732
